Paper: PMC12839080
Source: Rummagene, which extracts columns of genes from supplementary tables. Genes are given as human symbols even where the study used another organism, and not in the table's order.

Column: biomimetics-11-00070.nxml-Table_A1-Function_Algorithm; biomimetics-11-00070.nxml-Table_4-Function
Genes (10): ATP5PF F10 F11 F12 F2 F3 F5 F7 F8 F9

Column: biomimetics-11-00070.nxml-Table_A5-Function_Algorithm; biomimetics-11-00070.nxml-Table_8-Function
Genes (8): ATP5PF F10 F2 F3 F5 F7 F8 F9
